Gene lists read by software from the paper's tables and supplementary files (Rummagene). Names were converted to human gene symbols, whatever the organism studied; row order is not kept.

Genes (7): CDX2, GAPDH, HOXC9, NANOG, PAX6, SOX1, SOX2
Column: develop-151-202098-TableS1.xlsx-Sheet1-Table_S1_Antibodies_used_in_this_study

Genes (35): AXIN2, CDX1, CDX2, GAPDH, HNF1A, HOXA1, HOXA2, HOXA3, HOXA4, HOXA5, HOXA6, HOXB1, HOXB3, HOXB4, HOXB6, HOXB7, HOXB8, HOXB9, HOXC10, HOXC4, HOXC5, HOXC6, HOXC8, HOXC9, HOXD1, HOXD3, HOXD8, LEF1, MSGN1, NKX1-2, PAX6, SOX1, SOX2, TBX6, TBXT
Column: develop-151-202098-TableS2.xlsx-Sheet1-Table_S2_Primer_sequences_used_in_this_study

Genes (5): GAPDH, HES1, HES5, NOTCH1, NOTCH2
Column: develop-151-202098-TableS2.xlsx-Sheet1-Unnamed_7

Paper: PMC10911136
